Source: Rummagene, which extracts columns of genes from supplementary tables. Genes are given as human symbols even where the study used another organism, and not in the table's order.

Genes (13): ALDOA EGFR ENO1 GAPDH GPI HK2 LDHA NNMT PFKL PGAM1 PGK1 PKM SLC2A1
Column: 41389_2022_415_MOESM1_ESM.docx-1-Gene_Name
Caption: Between 20**1**  Supplementary table 1-4

Paper: PMC9293979
